Paper: PMC10019593
Gene lists read by software from the paper's tables and supplementary files (Rummagene). Names were converted to human gene symbols, whatever the organism studied; row order is not kept.

Column: mmc2.docx-0-Name
Caption: Multimedia component 2
Genes (21): CCR6, CCR7, CD14, CD19, CD27, CD28, CD38, CD4, CD8A, CXCR3, CXCR5, DPP4, FAS, HNF1A, IL2, IL7R, LAMP1, TBX21, TNF, TNFRSF4, TNFRSF9
